Paper: PMC5932612
Source: Rummagene, which extracts columns of genes from supplementary tables. Genes are given as human symbols even where the study used another organism, and not in the table's order.

Column: supp_gr.227975.117_Supplemental_Table_S1.xlsx-Mapping_WG_Filtered_SV-OverlapGenes
Caption: Supplemental Material
Genes (380): DMBT1, MAD1L1, AGBL3, CFAP61, TMLHE, PNPLA6, NCOR2, CRYZ, SDK1, MED16, C1orf105, TBC1D14, TPR, ADAMTSL1, TUBB2B, CSMD1, SGSM2, NCOA7, ARID1B, DAAM2, ART1, FAM149A, CADM2, CWC15, TNS1, USP47, BRSK2, DISC1, ATP8A2, ADAMTS12, RBMS1, SLC30A10, ANXA6, FHIT, COL23A1, TP53AIP1, FRS2, EYS, DAB1, DNM3, SLC12A7, OR2W3, DOCK1, RBCK1, PADI3, MYCT1, OR4L1, CCDC6, FSTL4, ACTN1, CNBD1, FOXK2, KLHL32, MYOM1, PPARGC1A, GALNT13, NOC4L, ABCA7, MGAT4C, DOCK8, DYSF, CMTR2, PHRF1, KDM2B, KREMEN1, LINGO2, PPP6R2, PXMP2, MMP8, MBNL2, DLGAP4, FAM20C, KCND3, EVC2, SOCS6, DCDC2C, SAMD11, VPS37B, ALDH16A1, TCF3, RAB3B, ACTN2, EFEMP2, RASA3, MAGEA4, SLC9A1, PDLIM3, GJD4, NLRP9, FAM117A, PTPRR, VSTM1, CIMIP6, PTPN6, TRIM62, CATSPERB, KCNB2, ATP2B2, GABBR2, CASP8, CALB2, SALL3, TDRD5, PCBP3, C6orf118, DGKB, GFRA2, TPM4, DNAH10, TMEM132D, TTYH1, GALM, OR8U1, ADAMTS16, NUP107, WDR64, RTL4, TRIM8, DACH2, ARHGEF10, ARHGEF18, EPHA8, SH2D4B, MEGF11, PTP4A3, VAMP4, PPP2R5E, CELSR1, PCCA, BHMT, NCF4, MUSK, PTPRK, LAMB4, KCTD8, CFAP77, CIMAP3, SBNO2, ARHGEF26, KSR2, SESTD1, ABR, RIC3, CUX1, FAT3, DCDC1, SLC35F3, RPS6KA6, MEGF6, ACSL3, PTPRT, ITGA9, EIPR1, EXOC2, DPH7, HMCN1, CNTNAP2, VNN1, LGR6, TLL2, MSX2, CCDC171, ATP10A, B4GALT1, FANCC, WAPL, SNTB2, STON2, TNR, RIN3, WDR97, TERT, MUC2, CCSER1, ZMAT4, CPM, RGN, AHRR, GALR1, CHRNA4, JAKMIP3, ERC2, CDH4, MTCH2, HOMER2, PKP3, SERINC2, ITGA11, AGO2, SLC38A10, SMAD1, SLC9C1, GAREM1, TRPM4, SLITRK4, TMEM178B, SLC24A2, RASGEF1C, ZNF592, EEA1, PCGF3, CLCN5, MSI2, ZBTB34, CAMTA1, SLCO3A1, OXCT1, ANTXR2, CHLSN, PGA5, CNTN5, MUC16, UCK2, PRUNE2, SYNE3, ARHGAP15, RPH3AL, GRID2, TMEM192, SLC22A11, PIGR, CTRB1, EML6, PLEKHG7, TCF15, NCAM2, C20orf203, EPPK1, CTRB2, NEGR1, TMEM68, ADGRA1, MAP3K7CL, PADI4, ZNF236, ODF1, YBEY, ADGRE2, COL4A2, HRNR, SPATC1L, DHX30, PCSK5, MICAL3, TMEM278, TRARG1, ADCK5, PCCB, DUSP11, HHAT, TCERG1L, KIAA1549L, ZNF229, LBP, FMN2, DEUP1, ADGRF5, STRAP, ARMH3, KCNN3, ZNF429, GRTP1, LUC7L, GK, HS2ST1, NR2C1, PRKN, LMF1, GPI, MAN1B1, PDE2A, SIRPB1, MYT1L, AGR3, ENOX1, ABCB5, PTPRN2, RNF222, EPHA10, EXD3, CBX1, DLGAP2, ERC1, NPSR1, KLHDC1, LAMA5, SNPH, ABLIM2, SPEF2, EPHA3, ARID3B, NRXN3, PBX3, MGAM, FGD6, SHC2, SLC1A7, TMEM102, TAFA5, CCDC88C, ENTREP2, TRIO, SRXN1, AGTR1, ANO2, TG, LAPTM5, CEP128, GALNTL6, DCLK2, PXDNL, FHOD3, KCNQ2, FAM135B, ZFP41, MUC19, RAB11FIP3, SCART1, RGS10, PI16, RBFOX2, SUSD4, CD2AP, NIBAN1, CIROZ, UBR4, YEATS4, RPIA, RIMBP2, PRKCA, GPR158, DENND1B, IFT52, CCDC148, RIPOR2, RPTOR, ZC3H7B, CACNA1C, RETREG2, DPP6, P3H2, MGMT, TNKS, MACROD2, EPHA5, UBE2QL1, PPP2R2C, HAT1, PLPP4, SLC6A3, BRI3BP, USP12, VANGL1, DISP3, MUC4, ADAP1, EIF3H, HPCAL1, PRKAR1B, ITGA3, NFIA, DIP2C, SNTG1, LRMDA, CYP4F12, KCNK3, OR2T1, SPOCK3, CCDC40, LUZP4, PDZRN4, COL5A1, GNA11, SLC22A2, TWIST2, TMEM239, ZP2, NBEAL1, FAM163B, SART1

Column: supp_gr.227975.117_Supplemental_Table_S1.xlsx-Mapping_WG_Filtered_SV-NearestNonOverlapGene
Caption: Supplemental Material
Genes (532): LARP4B, ITPR3, TAFA4, SLC37A1, POLE, GRAP, DNM3, ELOVL4, SLC22A12, SSBP4, DPP7, DLGAP1, STK24, FGF9, C1orf105, ADAMTS20, KCNIP2, SRSF6, LYZ, SLC35E3, DHX37, GLRX3, KAT7, RAB11FIP4, TUT7, NDUFAF4, SMYD3, PLSCR5, IRF8, ZFAND2B, DCDC1, PIH1D1, POU3F3, CEACAM4, CHL1, ADAMTS1, ARFRP1, ARSA, CYP2A13, ARHGAP36, DDX51, KCNH1, VWA1, ACKR2, KNG1, PTPRR, VWF, C10orf120, NINJ2, TM9SF3, C21orf58, SLC25A36, ZNF496, SPACA7, SMYD2, OR51G1, GALNT18, IGHMBP2, NPAS4, LENG8, TRMU, GPR68, WDR45B, SCAMP4, XIAP, CTAGE1, ADRM1, PHF20L1, THEMIS, TAP2, C20orf141, PRDM16, VRK2, CYREN, MRPL23, DSEL, LRMDA, EPRS1, KRTAP9-8, FAM171A1, MPEG1, EPCIP, TMEM119, IRAK3, TOX3, AP2S1, PXDN, NRARP, AMPH, OSGIN1, TAF1B, SLC12A6, SIRPB2, KIZ, NECAB2, RTN4, VEZT, NAP1L1, GATA6, LAIR1, CCDC182, TSNARE1, AGR2, BIN1, WDR97, GREB1L, KCNF1, DUS2, EVC, C8B, C2orf78, OR9G1, LRBA, EMD, ENPP2, MAN2B2, BHMT2, DNAJC15, CD24, EFNA5, SH2B2, DSCAM, CCDC185, OR7A17, CARF, TARM1, RPL26, RAD23B, GFOD1, MOB2, SYNE3, GRM8, GLRA1, ZNF180, AKT3, PDK2, TTC34, CCSER1, MTNR1A, AMD1, FCMR, ACAA1, GET4, TTC24, ALPK3, FNDC3A, ZFP92, PADI6, ATP1B1, ODC1, PPP1R3G, COL20A1, OTULINL, FKBP1A, CELF1, ADA, MEP1B, PLK2, BARHL1, DBR1, HYDIN, KIAA0232, MTA1, ERO1B, CLK4, IRS4, TUB, IMMP1L, CYSLTR1, RRAGB, FEM1B, NRDC, TRO, BSX, XPNPEP1, URI1, EEF1A2, RAI1, GPBP1L1, INSYN2A, GRTP1, SPANXN2, FUT8, PLEKHG6, INSM1, SNRPF, CLK3, MNT, TLR5, USP31, UTP4, DENND6B, CDH10, RIMOC1, GATA5, RAP2A, TPP2, SLC8A2, PTPRB, C8orf34, SLCO3A1, PRSS22, GABRE, EEF2, KDM4D, ZNF138, XTBD1, FAM241B, HUS1B, BNC1, AGBL2, AHCTF1, ZNF638, TRIM29, SRSF7, STOML3, TYW3, PRAG1, EPN1, EDIL3, ZMYND19, HRC, GDF10, OBI1, GPS2, FLACC1, PLAAT1, CPB1, TGS1, SUFU, PAPSS1, RHBDL2, CST7, NAALADL2, ZNF91, ST8SIA2, MYBL2, ASB7, TARP, RANBP10, OR10H2, LRGUK, RGS4, B4GALNT4, BHLHA9, PWWP3B, CEP44, SRP14, NXPE2, KAT6B, GPD1L, KIF26A, DENND2B, RYBP, PDCD6, PDCD2L, MROH5, CTSE, TBC1D20, C2CD5, COX18, CAMSAP3, RNF130, SON, MAMDC2, MAN2B1, TIMM21, MBD3L1, METRNL, OR7C1, RBMS1, PCDH12, UQCR11, FAT3, KRT17, PGA4, TSGA10IP, SSB, CCDC110, RGS19, CAPS2, MAX, CNOT2, DIO2, DGCR8, PFKP, SNX11, CAVIN1, ART5, SUCO, UHRF2, IGSF21, ZACN, LIMS1, MAN1A2, ABCB9, DCDC2C, INSIG1, CPSF1, DACH2, OPN3, LHFPL1, ST8SIA3, SERPINB6, SIRPD, GLI4, LMBRD1, ZSWIM6, NPC2, PRG4, DKK4, IRS1, TMEM132B, TMEM232, FTCD, SLC16A8, GPX4, KCNK12, NDUFAF8, TESC, STAG1, PRUNE2, AR, VGLL3, RALGAPB, PPP6R1, XIRP1, SIRPA, CRB1, SLC2A10, HOXB1, EPHA3, PCMTD1, IRF4, TRIM60, MBP, INA, GOLGA8A, ERICH1, NPIPA3, PGAP4, IFNAR1, SLC22A9, ZNF407, TMEM242, FZD8, IFFO2, RASGEF1C, NPIPB15, TUBB2A, CIMIP1, CYP2E1, GDPD3, DRG1, ZFP3, TPR, TMEM130, DCUN1D3, CCT8, PWWP2B, PRKAG3, SMARCC1, CLPSL1, CCDC85A, HS3ST4, CDH11, PYCR3, ATP5MJ, DLEU7, UBL4B, CFDP1, MED30, UGGT1, SLC7A10, HNRNPF, MATN1, FAM114A2, CCDC69, TARDBP, PANX1, ZFP36L1, PPP2R2D, PROKR2, OR2T6, BTNL3, ANKFN1, SH3GL2, TMEM52B, BLM, IRX1, ZFAND2A, CBFA2T3, EOLA1, TP63, LRIG2, C12orf76, NRG1, IBTK, TRIM58, FIBCD1, SHLD1, MEX3C, PRRC2B, KRTAP5-3, NRIP1, GNA15, C22orf31, LSG1, C2CD4C, MUC20, ANKRD16, APOL5, ZBTB40, UTP23, METAP1D, HGSNAT, COL13A1, LINS1, CENPN, SCT, SDCBP2, CRYGC, URB2, SLC28A3, NUDT14, ARMH2, RBM33, VAMP3, DUSP8, FXYD6-FXYD2, SOWAHD, TSLIG3A, FGF11, DERL3, MLIP, RALGPS1, EEA1, RTTN, BTC, PDE10A, PIWIL1, UNCX, RAD52, CCDC92, SH3GL3, ZFP64, SLC7A13, VTA1, ADAMTSL2, HNRNPR, RAB7A, FEM1C, ATP9B, TUBB3, RHPN1, TMEM201, ANKS4B, AGK, NCAPG2, CTSW, NRG3, CSF2RB, DIP2C, ASIP, LRRC23, AFF2, P2RY12, UBE4A, LILRA5, TLE1, DKK3, CDH7, TMPRSS2, CDC14C, CNN2, SUDS3, KLHDC2, C11orf91, CASQ2, PKIG, LAMP1, SHH, MANEAL, NOC2L, LSM14A, HUNK, ARHGEF37, ANKS6, SNTB1, CCDC177, PLOD2, PIGG, DPYSL4, RTP5, CCDC33, IFT27, WDSUB1, UST, NCK2, KLRK1, MED10, KCNJ5, MUC5B, ABR, ZMAT4, DERA, SAMSN1, ZNF623, ZNG1B, MUC6, NLRP11, ZNF726, SPATA33, JADE3, NRCAM, PLCG2, CCDC122, HBQ1, MMP27, PSMB1, MRPS30, PLEKHG7, DCAF5, EIPR1, NR2C1, PCSK6, SELENOI, ZDHHC11, PTPMT1, C18orf54, GCSAM, DACH1
